Paper: PMC10274745 (part 1 of 3)
Source: Rummagene, which extracts columns of genes from supplementary tables. Genes are given as human symbols even where the study used another organism, and not in the table's order.

Column: media-5.xlsx-S4A-Unnamed_1
Caption: to identify strictly “Xa-expressed” genes that are consistently “silenced” on Xi across studies (Methods; **Table S4**)
Genes (824): GYG2 ZXDA TMEM164 DDX53 VSIG4 OTUD6A MAGEA8 XAGE1B GPRASP1 SLITRK4 KLHL4 PCSK1N DYNLT3 ELF4 AKAP17A SPANXA1 PLCXD1 HSFX2 PRPS2 CCNQ RBMX2 CXorf51A BRWD3 PLXNA3 TFDP3 LUZP4 H2BW2 BMP15 POLA1 XAGE2 SLC6A8 CSAG3 RBBP7 PPEF1 STAG2 DCAF8L2 PAGE3 TEX13D SMPX ATP6AP2 PABPC1L2A GAGE12C FOXP3 SSX4B PLAC1 SCML1 UBE2NL GAGE2A CCDC120 SLC35A2 ALAS2 SPIN2B EBP ARMCX3 TIMM17B TCP11X1 CD40LG MTMR8 BRS3 SSX5 KIF4A PHF8 CTAG2 SERPINA7 PDK3 PNPLA4 SYN1 DOCK11 KLF8 HUWE1 CXorf38 SSX2 TXLNG CLIC2 TBL1X F8 MAGEE2 AVPR2 TENM1 MAGEB5 ZNF711 TRPC5OS ELK1 PHKA1 POU3F4 SAGE1 LDOC1 PAGE5 MBNL3 F9 GUCY2F MAGED1 GAGE12F TASL GSPT2 DNAAF6 TMEM185A ZNF630 SEPTIN6 CLCN5 MECP2 MXRA5 YIPF6 DRP2 MID2 SMC1A TCEAL2 LAGE3 MAGT1 FGD1 CMC4 TEX28 KCND1 SATL1 DCAF8L1 C1GALT1C1 P2RY4 MAGEB2 REPS2 MED12 ARMCX5 TSPYL2 SMIM10 MAP7D2 GPR143 GNL3L GPR34 MAGEC2 PQBP1 PABPC5 GAGE10 SPIN4 NRK ATP6AP1 DCAF12L2 OTUD5 PNMA3 LONRF3 FAM47A GABRQ CSTF2 KIAA1210 ERAS SCML2 MAGEA2B SPACA5B SSX2B FGF13 CT47A1 NUP62CL CAPN6 WNK3 CETN2 HMGB3 TMEM47 NDUFB11 SYP SYTL5 CXorf66 IGSF1 PPP1R2C BCAP31 NYX LPAR4 PDHA1 CUL4B PRRG3 MAGEC1 TREX2 FRMPD3 FMR1 GPC4 RS1 GABRE ARX FAM133A TMEM255A SUV39H1 XAGE1A CLDN2 STARD8 TCEAL8 BGN ATP2B3 STEEP1 IL9R TEX11 APOOL ACSL4 PRICKLE3 EOLA2 USP9X KDM6A GPR50 MAGEB6B NHSL2 CTPS2 RADX UTP14A HDAC6 TIMM8A RPS4X GK RAB40AL TKTL1 PAGE1 CYSLTR1 APOO DDX3X NONO TMEM31 PGK1 RTL8B FGF16 RPL10 DMRTC1 ASMTL ASB12 MAGEA4 SHROOM2 FAAH2 ENOX2 RAP2C XG GAGE1 SOX3 UBQLN2 APEX2 WAS TCEANC RPA4 ARMCX1 ATP1B4 NXF3 CXorf58 MPC1L SYTL4 DMD CDK16 SSX3 FANCB NEXMIF RENBP RHOXF2B ATP11C ADGRG4 PLP2 UBL4A BEX4 MTM1 MAOA MAGEA1 CT47B1 ARMCX6 ARSF EDA2R ARR3 TSPAN6 GNG5B IL2RG FAM9B RBM10 PIM2 TCEAL6 TLR8 NAA10 CXCR3 AR CT55 MAGED4B ARHGEF9 HNRNPH2 LANCL3 PIR SPIN2A CT45A2 SLC25A14 H2AB3 PPP2R3B PNMA6A PGRMC1 FAM47B DHRSX FAM9A ARHGAP6 CXorf51B WDR44 CDKL5 DACH2 NBDY SH2D1A MCTS1 VCX2 ASB9 NAP1L3 SSX4 HSFX1 MAGEA2 RTL3 KANTR WDR45 CT47A9 PHF6 CT45A10 CENPVL1 VCX PDZD11 OTC ZNF674 ZNF81 TMSB15B ACTRT1 TAF7L RTL8C PLS3 MOSPD1 CT47A10 AGTR2 TAB3 ZCCHC13 DUSP9 RNF128 ZNF275 CD99 LHFPL1 ARAF KLHL15 PCDH19 CCDC160 PCDH11X SLC25A43 FAM199X H2AP DGAT2L6 CEP290 DNASE1L1 USP27X EFHC2 RP2 NKRF AWAT1 HS6ST2 PABIR2 CT47A11 CT47A5 EIF1AX SUPT20HL2 PAGE4 SOWAHD ZDHHC9 ATXN3L PLP1 IL13RA1 ZC4H2 RHOXF1 VEGFD FAM156B SSX1 BTK FAM50A MAGEH1 DMRTC1B IRAK1 RPL36A TMSB4X NUDT10 KRABD4 UBA1 BEX1 GAGE12H AKAP4 SLC25A6 SRPK3 TFE3 ATP7A ARSL SPANXA2 TAF1 NLGN4X JADE3 ZNF157 CXorf49 GPRASP2 MAGEB1 TCEAL4 GTPBP6 ZXDB CT47A2 PAGE2B RPS6KA3 TBC1D8B CTAG1A KCNE5 VGLL1 MAGEB16 GLUD2 MMGT1 FAM3A PCYT1B HMGN5 TMSB15A RPL39 MCF2 NDUFA1 ARL13A CA5B CLTRN SMIM10L2A ACOT9 MAGEB10 OR13H1 FTHL17 DUSP21 TRAPPC2 GDI1 RAB9B RRAGB FOXO4 SPIN3 CT47A4 TCEAL1 GAB3 SYAP1 ALG13 NUDT11 SPANXN1 SLC38A5 RAB39B ITIH6 SLC25A53 FHL1 FLNA IDH3G CFP TAF9B KLHL13 XPNPEP2 ETDB GAGE12G ANOS1 CFAP47 OGT VBP1 PRAF2 CENPVL3 STS APLN MBTPS2 BEX5 ARMCX2 RTL8A MAGEB6 IL1RAPL1 KDM5C COL4A6 SLC9A6 RNF113A MOSPD2 OPN1MW2 DIPK2B SRPX2 EIF2S3 CT47A8 RBMX PWWP3B TCEAL3 HDAC8 SSR4 RAI2 H2AB2 XK ASMT AFF2 ZDHHC15 FUNDC2 OCRL P2RY8 PJA1 RBM41 GPR82 DCX GPKOW PHKA2 ZMAT1 TBX22 HCFC1 CITED1 NR0B1 SPANXN3 NALF2 NDP BCOR RTL4 SLC16A2 EFNB1 ZNF41 ZNF449 ARHGAP4 TCEAL7 ZBTB33 DIAPH2 TMLHE RBMXL3 ZNF182 ZC3H12B MAGEA9B GPM6B MAP7D3 MORF4L2 MED14 G6PD VSIG1 NXF2B GPR173 SUPT20HL1 GPR101 IQSEC2 OPN1MW3 BCLAF3 TNMD CLCN4 ZIC3 MTMR1 XKRX MSL3 MAP3K15 RIBC1 YY2 CXorf65 MAGED4 PSMD10 POF1B OPHN1 SMARCA1 HCCS LAMP2 WWC3 GAGE12D GAGE12J TEX13A PORCN CYBB PUDP PNMA5 PBDC1 MPP1 ARHGAP36 PABPC1L2B RAB33A TLR7 CYLC1 CTAG1B BEX3 CT45A8 CBLL2 MID1 IL3RA TCEAL9 SH3KBP1 CHM MAGED2 CNKSR2 MAOB MSN H2BW1 SMIM10L2B TGIF2LX PPP1R3F CCNB3 HSD17B10 TCEAL5 ITGB1BP2 GDPD2 EMD PIGA LRCH2 GAGE12B EOLA1 CT45A5 GPRASP3 SPANXD PAK3 MAMLD1 RAB40A NSDHL ATG4A MAGIX CSF2RA MAGEA12 USP26 SRPX CXorf49B RHOXF2 FAM9C NLGN3 CHIC1 SLC7A3 DGKK ZFP92 AIFM1 SPANXC CDX4 CT45A1 F8A3 GAGE13 SERTM2 PHEX GRIPAP1 MAGEA3 CRIPTO3 SMS PRR32 TMEM187 WDR13 FAM236A NAP1L2 THOC2 TIMP1 CLDN34 PFKFB1 TBC1D25 AP1S2 RAB9A UBE2A IGBP1 ERCC6L ADGRG2 ITM2A GLRA2 KLHL34 GPC3 AMMECR1 RGN ACE2 ARHGEF6 FUNDC1 CT47A3 FAM120C MORC4 DKC1 ZFX NOX1 SPANXN5 AMER1 SPRY3 MAGEA10 L1CAM TEX13C P2RY10 ARMCX5-GPRASP2 ZRSR2 SSX7 CNGA2 XAGE5 ESX1 CT83 GRIA3 H2AB1 HAUS7 TMEM35A TSPAN7 BRCC3 RTL5 ZCCHC18 RAB41 HDX ABCD1 TSR2 NXF2 GATA1 CACNA1F PNCK NCBP2L SASH3 NKAP ARSH MAGEB17 PTCHD1 NHS PLXNB3 ASB11 CT45A7 CT47A6 GCNA AMOT PRRG1 SH3BGRL USP11 RIPPLY1 SHROOM4 MAGEB4 SAT1 GLOD5 S100G SLC25A5 CPXCR1 CT45A9 MAGEA9 HPRT1 RPGR PABIR3 FAM156A PIN4 OFD1 PAGE2 HTR2C MAGEC3 DLG3 CSAG2 DCAF12L1 FAM47C EDA SPANXN2 TENT5D CT47A12 CCDC22 PRPS1 HEPH GRPR GAGE12E GABRA3 CSAG1 FTSJ1 HTATSF1 ABCB7 COL4A5 VCF2 NXT2 GPR119 GJB1 SLC9A7 GPR174 GLA UPF3B SLC10A3 TCP11X2 RTL9 UXT IDS EGFL6 IL1RAPL2 FATE1 EZHIP CHST7 PASD1 RPS6KA6 BMX MAGEB3 ZNF75D IL13RA2 ZMYM3 CT45A3 SPANXN4 CENPI TRO MID1IP1 GEMIN8 PRKX AWAT2 AKAP14 MAGEE1 BCORL1 MAGEA6 MTCP1 SLC6A14 TRPC5 ZBED1 CASK VCX3B TEX13B ZNF280C UPRT FRMD7 VMA21 AMELX SPANXB1 NLRP2B OPN1LW ARSD ATRX TRMT2B INTS6L GAGE2E MAGEA11 RLIM SNX12 BEND2 ZNF185 SMIM9 SLITRK2 USP51 VCX3A XIAP VAMP7 F8A2 LAS1L CT47A7 RPL36A-HNRNPH2 IKBKG PRDX4 SHOX MAGEB18 PPP4R3C IRS4 PDZD4 FMR1NB PGAM4 FOXR2 FRMPD4 F8A1 RBM3 CRLF2 BEX2 CHRDL1 ARMCX4 COX7B OPN1MW ZCCHC12 TSC22D3 CD99L2 SPACA5 STK26 CT45A6 XAGE3

Column: media-5.xlsx-S4B-Unnamed_1
Caption: to identify strictly “Xa-expressed” genes that are consistently “silenced” on Xi across studies (Methods; **Table S4**)
Genes (353): SMC1A ZC4H2 CMC4 PLS3 POLA1 TAF1 UBQLN2 PPP2R3B C1GALT1C1 CA5B CUL4B F8A1 TSR2 MMGT1 RBM10 ABCB7 TSPYL2 HUWE1 RBBP7 ZXDB FAM3A OFD1 BEX5 SUV39H1 GNL3L PLCXD1 ALG13 SLC25A43 MSN GRIPAP1 ATP11C RAB39B WWC3 IL3RA TIMM17B SLC35A2 SOWAHD ABCD1 RTL8C CCDC120 DKC1 GPKOW BCOR PRKX AMMECR1 ATP6AP1 FANCB DHRSX SLC25A14 DMD APOO FHL1 ZNF75D SNX12 FAM120C DYNLT3 FAM156A FAM199X RAB33A MAP7D3 AMER1 CYSLTR1 EIF2S3 CD99L2 THOC2 TBC1D8B WDR44 RNF113A IDH3G KANTR ENOX2 IKBKG EOLA1 DLG3 OTUD5 VAMP7 CCDC22 NKAP DNASE1L1 CSTF2 SLC38A5 F8 PORCN MTMR1 MAP7D2 ARHGAP4 PDZD11 NSDHL KIF4A RBMX2 SLC25A5 MID1IP1 AKAP17A CD99 MTM1 CETN2 SLC9A6 HPRT1 CYBB UXT CCNQ UBA1 FUNDC1 FUNDC2 HNRNPH2 MOSPD1 MSL3 FLNA ATP7A SLC9A7 RPGR STEEP1 AIFM1 NKRF SPIN4 BCAP31 TFE3 MPP1 TMEM185A MORF4L2 TCEAL9 MBTPS2 TIMP1 KLHL15 SH3BGRL USP9X TMSB15B BRCC3 NXT2 TCEANC DDX3X ZNF449 ARMCX2 ZFX ARMCX3 ZDHHC9 ERCC6L ZNF182 RPL36A APEX2 TLR7 G6PD GSPT2 VBP1 MED12 EMD VMA21 RTL8A ARHGEF9 CTPS2 ZRSR2 KDM6A LAGE3 APOOL XIAP RBMX PPP1R3F RENBP PIM2 ATRX OGT RPL10 ZNF674 FOXO4 TCEAL4 MTMR8 ZBTB33 MED14 BTK MAGEH1 PHF8 RP2 SLC25A53 CHIC1 TIMM8A HDX ACOT9 CXCR3 CFP ITM2A GEMIN8 EOLA2 SLC6A8 CHM USP27X IDS USP11 TAB3 PDHA1 MCTS1 MBNL3 ELK1 BEX2 ARMCX5-GPRASP2 LAMP2 TBL1X FMR1 ARMCX5 RAP2C STS PHF6 RPL39 RPL36A-HNRNPH2 UBE2A ZNF711 NAA10 HDAC8 SSR4 CXorf65 ZNF630 UTP14A CDK16 SAT1 MAGT1 RBM3 SEPTIN6 GDI1 TCEAL3 RPS4X PHKA2 ARHGAP6 KDM5C CDKL5 LAS1L SPIN2B ZNF41 IRAK1 ARMCX1 PQBP1 RRAGB IGBP1 HMGB3 ZNF280C RADX RBM41 JADE3 ACSL4 CASK PLXNA3 PIN4 PRDX4 ASMTL YIPF6 ARMCX6 ZNF275 P2RY10 F8A3 SYAP1 SH3KBP1 HSD17B10 PRPS1 ZMYM3 WDR45 HCFC1 KRABD4 ZNF81 OCRL RAB9A HMGN5 PRPS2 ATG4A UPF3B PABIR3 DOCK11 TASL MOSPD2 INTS6L STAG2 ELF4 NONO P2RY8 FAAH2 NBDY WDR13 PDK3 ATP6AP2 TMSB4X GTPBP6 PUDP PJA1 PRAF2 IL9R IL2RG CLCN5 NDUFA1 NDUFB11 SLC25A6 VCF2 SMS SASH3 HCCS TRO PBDC1 HAUS7 TCEAL1 TMLHE GPR174 TMEM164 PGK1 ARAF TMEM187 AP1S2 BEX3 TBC1D25 WAS PSMD10 TSC22D3 ZBED1 CLIC2 PIGA EIF1AX PGRMC1 MECP2 PABIR2 HDAC6 UPRT SLC10A3 EBP RPS6KA3 PRICKLE3 PIR SCML1 COX7B RLIM MAGED1 GLA BRWD3 MAGED2 FAM50A CENPI FAM156B TRAPPC2 TXLNG ARHGEF6 DIAPH2 TRMT2B CXorf38 EDA2R TAF9B UBL4A FTSJ1 BEX4 HTATSF1 KLF8 BCLAF3 SPIN3 GK PNPLA4 CHST7 TCEAL8 STK26 PLP2 IL13RA1

Column: media-5.xlsx-S4B-Unnamed_18
Caption: to identify strictly “Xa-expressed” genes that are consistently “silenced” on Xi across studies (Methods; **Table S4**)
Genes (353): SOWAHD ZDHHC9 SSR4 TXLNG VBP1 NSDHL TSR2 EOLA1 PPP2R3B CTPS2 TRMT2B ABCD1 ATP11C RBMX2 MED14 PNPLA4 KDM5C RPL10 ZNF81 CFP ZNF674 ABCB7 UPRT DLG3 MOSPD1 CDKL5 TLR7 HAUS7 ARMCX5 ZFX MSN SLC6A8 ACOT9 TIMM8A WDR45 PHF8 CHST7 TRAPPC2 FAM199X RPS6KA3 FAAH2 HNRNPH2 FAM156A GTPBP6 GRIPAP1 FLNA TMSB15B TMEM185A TIMM17B ZXDB SLC35A2 NDUFA1 SYAP1 OFD1 EOLA2 PDK3 PSMD10 BCOR RPL36A TSPYL2 IL13RA1 TBC1D25 WDR44 ARHGAP6 UTP14A SMS SASH3 SH3KBP1 NONO EDA2R BTK ARHGEF9 ZBTB33 P2RY10 RTL8A MAP7D3 ITM2A BRWD3 HPRT1 TCEAL1 PLCXD1 RTL8C LAGE3 BEX2 STEEP1 MAP7D2 PGRMC1 TRO G6PD MBNL3 ASMTL FAM3A PDHA1 TMEM187 BCAP31 PGK1 SLC10A3 OTUD5 CHIC1 FOXO4 SMC1A PABIR2 CYSLTR1 CXorf38 ATRX RBBP7 AMMECR1 GEMIN8 DOCK11 RPGR GSPT2 MCTS1 MAGED2 IGBP1 THOC2 RNF113A IL3RA TASL MECP2 TAFAZZIN AMER1 BEX4 P2RY8 PLXNA3 WDR13 XIAP ATP7A PRPS2 EIF1AX ARAF C1GALT1C1 ZNF630 USP27X EIF2S3 BCLAF3 KDM6A USP9X SLC38A5 JADE3 GDI1 RBM10 RAB9A PRDX4 FMR1 CUL4B ZBED1 SAT1 NAA10 ACSL4 AP1S2 FAM50A MTMR8 RLIM MTM1 PHF6 EBP CMC4 CXCR3 TMLHE PLP2 KANTR KIF4A PDZD11 SPIN3 UBA1 FTSJ1 HCFC1 PIR APOO SH3BGRL FANCB CA5B CD99L2 SLC25A14 SLC9A6 HUWE1 IDH3G MPP1 ENOX2 HTATSF1 IL2RG PIM2 ZC4H2 F8 HMGB3 MTMR1 LAMP2 PRICKLE3 UPF3B PLS3 STS RBM41 HDAC6 FUNDC1 TCEAL8 PRKX FAM120C RBM3 ZRSR2 PRAF2 MBTPS2 GNL3L YIPF6 IL9R ERCC6L CHM TCEAL3 F8A1 CDK16 TFE3 CCDC22 USP11 ZNF75D RRAGB CD99 INTS6L F8A3 CXorf65 ARMCX3 RP2 MOSPD2 STAG2 TCEAL9 ELF4 PIN4 RAB33A ARMCX6 FHL1 PHKA2 ZNF182 HDX EMD NKAP PORCN LAS1L MAGEH1 DKC1 GPKOW NBDY CSTF2 KLF8 ELK1 SUV39H1 RPL39 MORF4L2 DMD SPIN2B HSD17B10 RPS4X ZNF711 PBDC1 WAS ZNF41 SEPTIN6 AIFM1 NXT2 KRABD4 TIMP1 NDUFB11 ARMCX2 BEX3 TMSB4X TCEANC COX7B MED12 KLHL15 TMEM164 PQBP1 TCEAL4 MAGED1 DNASE1L1 WWC3 MAGT1 TBL1X HMGN5 IDS HDAC8 CYBB POLA1 ZNF449 MID1IP1 VMA21 GPR174 RBMX TAF9B MSL3 VAMP7 PUDP PJA1 FUNDC2 TAF1 RADX CASK RAB39B UBL4A SCML1 CETN2 ALG13 UBE2A PABIR3 SLC25A43 SPIN4 RAP2C AKAP17A TBC1D8B CLIC2 SLC25A53 MMGT1 PRPS1 ARHGAP4 DDX3X ATP6AP1 DYNLT3 UBQLN2 GK HCCS TSC22D3 APEX2 STK26 ZNF280C BEX5 ARHGEF6 PPP1R3F RENBP DHRSX SLC25A6 TAB3 ARMCX1 GLA OGT BRCC3 SLC9A7 ZMYM3 VCF2 FAM156B RPL36A-HNRNPH2 CCNQ CLCN5 CENPI IRAK1 ATG4A ATP6AP2 CCDC120 IKBKG SNX12 ZNF275 APOOL OCRL NKRF PIGA DIAPH2 SLC25A5 UXT

Column: media-5.xlsx-S4B-Unnamed_20
Caption: to identify strictly “Xa-expressed” genes that are consistently “silenced” on Xi across studies (Methods; **Table S4**)
Genes (352): ABCD1 CDKL5 PRAF2 NDUFA1 RAP2C PNPLA4 TIMM17B KRABD4 HCFC1 MBTPS2 ATP7A ARMCX5 ARAF SLC25A43 CSTF2 CCDC22 GSPT2 HDAC8 TSPYL2 LAGE3 MED12 IDH3G ZBTB33 P2RY8 MORF4L2 SNX12 STS EOLA2 RBMX2 ARMCX3 COX7B RBM10 UTP14A STK26 BCOR CYSLTR1 PRPS1 DMD SYAP1 CETN2 RAB33A OTUD5 FAM156A TRO RBM41 SSR4 RTL8C FHL1 CXorf38 CENPI RNF113A HAUS7 GK PSMD10 SUV39H1 KDM5C GLA IKBKG APOOL BTK TAFAZZIN CHIC1 IL2RG TBC1D8B ZNF182 MTMR8 FAM120C C1GALT1C1 VBP1 BEX4 TMSB4X PORCN RPS6KA3 FAM3A FANCB WWC3 CYBB OFD1 DNASE1L1 GPR174 TSC22D3 CXorf65 SEPTIN6 BCAP31 NXT2 SCML1 FUNDC2 CMC4 PUDP ITM2A RBMX WDR45 ELF4 SMS NDUFB11 YIPF6 PHKA2 SLC9A7 SMC1A IL13RA1 USP27X TSR2 ZNF630 NONO MAP7D2 TCEAL1 BRCC3 NAA10 ACOT9 ATG4A PRKX MAGEH1 ATP6AP2 ABCB7 F8 SPIN4 IGBP1 SLC10A3 USP9X ARMCX1 UBL4A CUL4B TMSB15B MMGT1 RADX BEX3 LAMP2 SLC6A8 TMLHE POLA1 CDK16 TRAPPC2 FTSJ1 PLCXD1 MSL3 TASL HCCS ZNF81 HMGN5 CD99L2 RBBP7 CXCR3 EBP HNRNPH2 MAP7D3 SH3KBP1 PIM2 AMMECR1 RPL36A PQBP1 SPIN3 PGRMC1 EIF1AX MOSPD2 NKAP ARHGAP6 ARMCX6 PDZD11 LAS1L AMER1 CHST7 STEEP1 KANTR CD99 HDX RPS4X MOSPD1 WAS ELK1 ZNF75D HPRT1 FAM156B ZFX ZRSR2 PHF8 SLC25A6 PDK3 SLC25A5 UBE2A DYNLT3 FOXO4 TMEM187 SLC35A2 MAGED1 RRAGB JADE3 PLP2 MECP2 TCEAL3 FAM199X TAF9B CASK CLCN5 ATP6AP1 VCF2 PHF6 ENOX2 RP2 KLHL15 CA5B HMGB3 PIGA PGK1 MTM1 ARMCX2 KIF4A ZNF674 GEMIN8 TXLNG BEX5 MID1IP1 BEX2 BRWD3 CCNQ TCEAL4 RAB9A AP1S2 EOLA1 IRAK1 HDAC6 MPP1 CCDC120 MBNL3 TBL1X GPKOW ZMYM3 MAGED2 G6PD ZNF449 PBDC1 TIMM8A UPF3B ZNF280C PABIR2 KDM6A UBA1 PJA1 GRIPAP1 BCLAF3 RENBP GDI1 SASH3 DLG3 ARHGEF6 TBC1D25 RPGR IL3RA FUNDC1 HSD17B10 EDA2R GTPBP6 SLC25A53 KLF8 CFP AKAP17A SH3BGRL PIN4 PIR TRMT2B PABIR3 SPIN2B DOCK11 PDHA1 DKC1 FAM50A XIAP PLXNA3 CTPS2 VAMP7 F8A3 PRICKLE3 RLIM OGT PRDX4 RBM3 TCEANC ZDHHC9 OCRL CLIC2 TMEM164 PPP2R3B ZBED1 MAGT1 RAB39B SAT1 ZNF41 MED14 CHM UXT EMD ZNF275 NSDHL DHRSX RPL39 TIMP1 SOWAHD APEX2 STAG2 ARHGEF9 HUWE1 ASMTL THOC2 INTS6L NKRF EIF2S3 RTL8A DIAPH2 ERCC6L MSN ACSL4 MTMR1 ATRX IL9R ARHGAP4 PLS3 DDX3X TCEAL8 SLC9A6 TAF1 NBDY GNL3L ALG13 FMR1 FLNA RPL10 TLR7 ZC4H2 UPRT WDR44 MCTS1 TMEM185A WDR13 P2RY10 PPP1R3F ZXDB APOO HTATSF1 VMA21 ZNF711 TFE3 FAAH2 PRPS2 UBQLN2 SLC38A5 ATP11C RPL36A-HNRNPH2 TAB3 USP11 TCEAL9 AIFM1 SLC25A14 IDS

Column: media-5.xlsx-S4C-Unnamed_1
Caption: to identify strictly “Xa-expressed” genes that are consistently “silenced” on Xi across studies (Methods; **Table S4**)
Genes (389): TIMM17B PLXNA3 TSC22D3 ZXDA SH3BGRL TAF1 CUL4B HCCS PGK1 CHM GNL3L TXLNG ENOX2 APEX2 SRPX RTL5 SPIN2B RNF128 RTL8B ZNF711 ZBED1 AR SLC25A14 TCEAL3 C1GALT1C1 DIAPH2 AMOT RRAGB F8 BCLAF3 ARMCX6 TCEAL7 OTUD5 AMMECR1 PRPS2 AFF2 EDA2R FTSJ1 HCFC1 ARHGEF6 HNRNPH2 PABIR3 TRMT2B FMR1 MECP2 AKAP17A OGT BEX1 IDS MPP1 EIF2S3 PABIR2 PHKA2 BEX3 TMSB15A TAB3 POLA1 CMC4 TBC1D8B CCDC120 TBL1X ZBTB33 STEEP1 MAP7D3 RGN PRPS1 FAM50A PIM2 HUWE1 EOLA2 ARMCX1 NDUFB11 PNPLA4 RPL10 HMGN5 MID1 AIFM1 MORF4L2 RBM3 G6PD RBM10 STARD8 SLC25A5 ZDHHC9 CXorf38 PPP2R3B SYAP1 ATRX ZNF280C INTS6L RAP2C ATG4A WDR44 NKAP NUDT10 SLC9A6 RPGR ARMCX4 SLC6A8 VBP1 SLC38A5 ATP6AP1 TSPYL2 PORCN RAB39B MAGEE1 FAM3A UBL4A CTPS2 SLC10A3 RLIM CCDC22 SUV39H1 NXT2 SCML1 FUNDC1 FUNDC2 TCEAL1 CHIC1 EOLA1 RADX CETN2 SMIM10 EMD CDK16 NAP1L3 UBQLN2 GPRASP3 DNASE1L1 MAGEH1 ZNF275 UPRT DMD HDAC8 ELK1 PSMD10 UTP14A ZXDB ZC4H2 UXT RBM41 ZFX ARMCX2 XIAP DLG3 GPRASP1 IGBP1 ZNF75D MOSPD2 HTATSF1 VCF2 BCOR KDM5C RPL39 FLNA MAGED1 RBMX2 PDZD11 RNF113A SAT1 FAM120C NAA10 PJA1 BGN FANCB PBDC1 GSPT2 HDAC6 YY2 PLCXD1 ZNF674 TCEAL4 PGRMC1 TCEANC ZNF449 ZNF182 KIF4A ZNF185 TFE3 HMGB3 ARSD SLC25A6 NHS BCAP31 USP9X TSR2 ZNF41 MAGT1 LAMP2 CHST7 TMLHE NKRF PRAF2 ZMYM3 RPL36A ZRSR2 NHSL2 RPS6KA3 GRIPAP1 PDHA1 FAM156B DDX3X SH3KBP1 CASK IQSEC2 AMER1 MTM1 GDI1 GYG2 ATP11C GK JADE3 MBNL3 ZNF630 GEMIN8 CD99 ABCD1 SMS NBDY MID1IP1 SSR4 PIR PLP2 DHRSX BRCC3 PHF8 PDK3 BCORL1 GPRASP2 ABCB7 RTL8A KCND1 KRABD4 MBTPS2 TMSB15B APOO WWC3 RPS4X NONO MAGED4B GRPR ARMCX3 CDKL5 CA5B LAS1L GPR173 YIPF6 TBC1D25 UBE2A TRAPPC2 ZNF81 WDR45 FGF13 MED12 APOOL EIF1AX KANTR SLC9A7 PRDX4 CD99L2 RBMX IKBKG HEPH SRPX2 SCML2 IL13RA2 XG MAMLD1 TIMM8A SMC1A NDUFA1 KLHL15 PQBP1 IDH3G STAG2 WDR13 HSD17B10 PHF6 LRCH2 BRWD3 DYNLT3 ATP7A HDX FAM199X DKC1 UPF3B ARAF ERCC6L LDOC1 ARMCX5-GPRASP2 SYTL4 TSPAN6 PHKA1 PRRG1 CENPI COX7B OCRL PIN4 GABRE STS RAB33A GTPBP6 EBP OPHN1 FGD1 CSTF2 PIGA BEX4 SLC25A43 MTMR1 RAB9A UBA1 TMEM47 MMGT1 SLC35A2 DOCK11 PPP1R3F USP27X PRKX MSL3 TCEAL9 RPS6KA6 HAUS7 CLCN5 ALG13 FOXO4 MXRA5 PRICKLE3 RTL8C MID2 FHL1 EFNB1 TCEAL8 TAF9B NSDHL MCTS1 PUDP SPIN3 PLXNB3 GPKOW ARHGEF9 MED14 HPRT1 TMEM185A RBBP7 VAMP7 RP2 GPC4 ASMTL TMEM164 ARMCX5 SPIN4 FAM156A NUDT11 F8A1 ELF4 PLS3 AP1S2 ACSL4 XPNPEP2 MORC4 TMSB4X LAGE3 PABPC5 GLA KDM6A TRO IRAK1 ACOT9 IL13RA1 TREX2 MAGED2 STK26 MOSPD1 SNX12 GRIA3 MSN ATP6AP2 TMEM187 SMARCA1 SEPTIN6 THOC2 TIMP1 USP11 VMA21 F8A3 OFD1 SLC16A2 CCNQ

Column: media-5.xlsx-S4C-Unnamed_18
Caption: to identify strictly “Xa-expressed” genes that are consistently “silenced” on Xi across studies (Methods; **Table S4**)
Genes (389): STAG2 CMC4 OPHN1 SSR4 SLC16A2 BCAP31 PLCXD1 IDH3G KDM6A HSD17B10 PIGA ZNF275 FAM3A PJA1 TMEM164 IQSEC2 CD99 USP27X PQBP1 SLC38A5 UTP14A RTL5 MID1IP1 MAP7D3 LAGE3 OFD1 ARMCX4 BGN MTM1 MCTS1 MAMLD1 GPC4 CDK16 GRPR EIF2S3 IL13RA1 SCML2 ZNF280C CD99L2 TCEAL3 ZRSR2 SLC9A6 ZBED1 HCCS SH3KBP1 BCORL1 RRAGB PRAF2 AMOT TSPAN6 DHRSX DLG3 LDOC1 TCEAL1 ALG13 WWC3 OTUD5 MAGED2 BRWD3 WDR44 TSC22D3 AFF2 IL13RA2 CUL4B PGRMC1 PLXNB3 FTSJ1 TIMM17B TAFAZZIN RTL8A DOCK11 PRPS2 ZNF81 GPR173 RTL8B RBMX2 PDZD11 ATG4A PNPLA4 MOSPD2 VBP1 POLA1 USP9X MED12 TCEAL8 ATRX WDR13 TMSB4X CCDC22 SPIN2B APEX2 TRMT2B GRIA3 SCML1 MBNL3 NAA10 GSPT2 AIFM1 MBTPS2 STEEP1 DDX3X PLS3 XIAP TRAPPC2 EOLA2 ARMCX2 XPNPEP2 ZXDA G6PD PHF8 TCEAL7 PHF6 HMGN5 KLHL15 KIF4A CETN2 HCFC1 AKAP17A ASMTL NONO TSPYL2 ARMCX1 ZNF41 UBA1 ARMCX6 ZFX EDA2R CA5B GPRASP1 RADX BEX1 FOXO4 MID1 OCRL HPRT1 ACOT9 TBC1D25 PUDP SLC25A6 MXRA5 SLC9A7 SYTL4 RBM10 YIPF6 MECP2 SNX12 IGBP1 RAB39B PGK1 AP1S2 FUNDC1 SLC25A14 SLC6A8 PABIR3 DKC1 TBL1X ARHGEF9 RAP2C PDK3 CSTF2 TFE3 FLNA FUNDC2 DNASE1L1 FAM120C MORF4L2 UXT RPL36A TAF9B NSDHL VAMP7 MPP1 SYAP1 RBM41 PRPS1 PRKX TAB3 RPS4X TIMP1 LRCH2 RAB9A HAUS7 WDR45 TMSB15B TREX2 JADE3 NHS GYG2 MSN BRCC3 FAM199X CLCN5 RTL8C GEMIN8 TMEM187 ELK1 GPRASP2 ABCD1 PABIR2 TRO STS FAM156A PABPC5 HTATSF1 RPL10 NKRF RBBP7 RNF113A SLC25A43 GTPBP6 MAGT1 DYNLT3 ATP6AP2 INTS6L RBMX F8 TSR2 NDUFB11 F8A1 KDM5C THOC2 ARAF RLIM SH3BGRL PIR IRAK1 GLA SPIN4 DIAPH2 STK26 ZDHHC9 GRIPAP1 SAT1 CENPI NAP1L3 ZXDB SEPTIN6 ZNF711 GK SMARCA1 STARD8 UBL4A TCEAL4 RPS6KA3 ZNF630 NDUFA1 GPKOW FANCB NUDT10 APOOL TMLHE UBQLN2 ZNF75D ZNF449 HUWE1 MAGEE1 RGN ARSD BCOR SUV39H1 PPP1R3F TMEM47 PORCN TCEANC CCDC120 KCND1 F8A3 MAGED1 ZBTB33 USP11 ATP11C CHM IDS MMGT1 BEX3 HMGB3 SMIM10 IKBKG PHKA1 SRPX TMSB15A FHL1 TIMM8A FGD1 UPF3B PIM2 PRRG1 MAGEH1 LAS1L NBDY SMC1A UPRT AR SLC35A2 TBC1D8B ACSL4 C1GALT1C1 PLP2 FGF13 DMD FAM156B RPL39 SPIN3 KRABD4 PSMD10 PLXNA3 HEPH HNRNPH2 EOLA1 UBE2A ELF4 OGT AMER1 VCF2 SRPX2 EBP HDAC8 MID2 SLC25A5 EMD APOO RPGR NKAP ARHGEF6 XG SMS VMA21 PDHA1 EIF1AX TAF1 ABCB7 MAGED4B NUDT11 RPS6KA6 BEX4 LAMP2 ATP7A MOSPD1 PRDX4 ATP6AP1 RBM3 NXT2 PPP2R3B RNF128 TXLNG PIN4 CDKL5 CXorf38 PBDC1 MSL3 ZNF182 GDI1 ZNF674 PHKA2 PRICKLE3 KANTR AMMECR1 EFNB1 RAB33A TMEM185A MORC4 FAM50A GPRASP3 COX7B ZC4H2 MTMR1 ZNF185 CASK ZMYM3 HDX NHSL2 ARMCX5 HDAC6 ERCC6L RP2 CHST7 GABRE CHIC1 SLC10A3 BCLAF3 MED14 TCEAL9 GNL3L CTPS2 ENOX2 FMR1 ARMCX3 CCNQ YY2

Column: media-5.xlsx-S4C-Unnamed_20
Caption: to identify strictly “Xa-expressed” genes that are consistently “silenced” on Xi across studies (Methods; **Table S4**)
Genes (388): TMEM47 TBC1D25 TIMP1 PRAF2 SPIN2B MAGED1 BEX1 YIPF6 PRKX OGT KDM6A BCAP31 PGRMC1 TCEAL9 CCDC22 RAP2C SMARCA1 NDUFA1 GABRE TAF1 NDUFB11 EBP MID1 SRPX2 SYTL4 USP9X SLC10A3 PUDP TBL1X RPL39 FMR1 VAMP7 UBQLN2 UBA1 SMS CD99 ZNF275 NKRF CSTF2 BEX3 HDX GDI1 TMEM164 INTS6L BCORL1 PHKA1 IL13RA1 KRABD4 NSDHL PPP2R3B ZDHHC9 HCFC1 TAF9B EFNB1 CA5B LRCH2 AFF2 HTATSF1 MAP7D3 TXLNG PDZD11 SLC25A43 DKC1 OTUD5 USP27X PLXNB3 HSD17B10 MAGEH1 PRPS1 ELF4 TCEANC ATP6AP2 TMSB4X UBL4A KCND1 JADE3 PIN4 CUL4B ATRX SLC6A8 TCEAL1 PJA1 MAGED2 WWC3 PLXNA3 MSL3 BCLAF3 PHF8 PRICKLE3 ATG4A ZBED1 ZFX RNF128 KANTR ZRSR2 PIGA CTPS2 FGF13 FUNDC2 MAGED4B TSPYL2 UTP14A SLC25A14 MAGT1 NONO TRO TMSB15A VMA21 PABIR2 GYG2 MID1IP1 HCCS G6PD MAMLD1 CDK16 DDX3X BGN ERCC6L YY2 ARMCX1 KIF4A ARHGEF6 FAM120C NAA10 IRAK1 SMIM10 LAS1L RBMX2 TBC1D8B HNRNPH2 UBE2A GRPR SLC9A7 FAM156A NHSL2 STAG2 GRIPAP1 TCEAL4 PIR DHRSX SNX12 WDR44 ATP7A RAB39B ZBTB33 DYNLT3 ZNF75D DIAPH2 MXRA5 SLC9A6 FANCB RBM3 RTL8C LDOC1 RP2 RPS6KA3 CASK DNASE1L1 SYAP1 SLC25A5 MED14 PQBP1 HDAC8 ENOX2 GSPT2 MAGEE1 VCF2 APOOL PPP1R3F PHKA2 EIF2S3 GK TFE3 ZMYM3 SRPX AMER1 PHF6 OPHN1 FLNA RBMX EIF1AX NXT2 PORCN GPR173 VBP1 GPKOW PRRG1 DMD UXT FAM3A KLHL15 ARMCX2 MID2 FHL1 SLC25A6 SEPTIN6 MORF4L2 ARMCX3 ARAF THOC2 LAGE3 CLCN5 SCML1 GLA OCRL PABPC5 GRIA3 KDM5C RTL8B MCTS1 FUNDC1 NUDT11 XIAP IKBKG TIMM17B SLC16A2 EOLA1 NAP1L3 WDR45 CD99L2 CHM FAM199X PIM2 HMGB3 ACSL4 ELK1 GPC4 ZNF630 TCEAL3 PLS3 ARMCX6 C1GALT1C1 RNF113A FAM156B RPL36A ZXDA TAFAZZIN ZNF674 GEMIN8 TREX2 ASMTL ATP6AP1 AKAP17A GPRASP2 CDKL5 MECP2 USP11 ZNF280C MMGT1 AIFM1 CMC4 ZXDB AMMECR1 HEPH RBBP7 NUDT10 EDA2R ARMCX5 FGD1 SSR4 GPRASP1 HUWE1 ZNF182 MTMR1 DOCK11 SH3KBP1 RRAGB F8A3 FAM50A MORC4 DLG3 SPIN3 PABIR3 AP1S2 RLIM HAUS7 RPS6KA6 PRPS2 APEX2 HDAC6 CXorf38 TSR2 COX7B ATP11C MBTPS2 ZNF449 TMSB15B MBNL3 STK26 GTPBP6 SAT1 RADX RPGR ZC4H2 TAB3 BCOR CCNQ WDR13 SCML2 CHST7 OFD1 SUV39H1 TRAPPC2 MPP1 PNPLA4 ARSD TMEM187 GPRASP3 IQSEC2 RPS4X STARD8 PDK3 EOLA2 MED12 RTL8A TSPAN6 RAB9A BRCC3 UPRT CCDC120 PLP2 ARHGEF9 SLC38A5 NBDY SMC1A PLCXD1 RGN PSMD10 GNL3L TSC22D3 RTL5 APOO BEX4 POLA1 ABCB7 PRDX4 ACOT9 ZNF41 PBDC1 UPF3B IDS ZNF711 BRWD3 PDHA1 ALG13 TMLHE STS IL13RA2 XG NKAP STEEP1 CETN2 ZNF81 HPRT1 CHIC1 TCEAL7 FOXO4 SH3BGRL MOSPD2 RAB33A ZNF185 TIMM8A RPL10 SPIN4 MSN TRMT2B FTSJ1 TCEAL8 IGBP1 MTM1 RBM10 AR HMGN5 MOSPD1 F8 AMOT IDH3G EMD CENPI PGK1 ARMCX4 TMEM185A RBM41 LAMP2 ABCD1 XPNPEP2 SLC35A2 NHS

Column: media-4.xlsx-S3A-Table_S3_Reanalysis_of_publicly_available_data_to_identify_AR_and_ER_direct_target_genes_related_to_Figure_1
Caption: genes did not overlap with direct target genes for estrogen or androgen receptors (Methods, **Table S3**)
Genes (728): RHOBTB2 ADAM23 PPP1R15B NCOA7 LIFR EXTL2 CENPN SCAP EPN2 HSD17B11 FAM217B ZIC5 GLCCI1 KCNN2 NEDD4L PGM3 TLE1 NNMT LDLRAD3 COPG1 SLC43A1 DNM1L ELOVL5 ZNF518B KIF5C GOLGA4 ANKHD1-EIF4EBP3 KCNH2 RBM45 TSKU JAKMIP1 RNF144A ATOSB UGT8 ODC1 SRCIN1 PLEKHH1 UBE2J1 CAB39L CTNNA2 MMAA MAN1A1 TBC1D4 WDR41 GLRX2 CLMB KDM6A PDLIM5 CADPS2 MCTP1 RASSF5 DPYSL2 CAPN2 WWP1 RDH10 ELOVL2 ARF4 MYBPC1 SEC24A CCNI PARVA MARCKS KDELR2 PWWP3B DDB2 ABCC4 SAR1B SLC36A4 THUMPD1 PTGER4 IQUB MOGAT2 MLPH GTF3C6 CHST2 TBX15 TNFRSF1A HES6 PITX1 MAP7D1 IL17RD SLC30A4 KRT18 SMPDL3A KCTD9 DDC DOCK4 TRIB1 KLK3 TGM3 ADRB1 MKLN1 AEN TIPARP MCPH1 CHRNA2 STXBP6 SMOC2 ANKH CLDN12 STK17B PRUNE2 SORD GLDC ST7 KCNMA1 CALU ACP3 CDR2 LGI2 DSC1 DAP C1orf116 CDKN1A VMP1 FXR2 TRIM36 PER1 ZBTB24 CDC42SE1 CD9 SORL1 SEC14L2 ERMP1 CAMK2B TIMP2 TNS1 CCNYL1 TARBP1 HBEGF ZNG1A IP6K3 CMBL RHOB PLPP6 LAPTM4B ZDHHC9 KLK2 CSGALNACT1 MIA3 NDEL1 IRF2BPL GADD45G SGK3 GLUD1 PYGB MYL12A DCUN1D3 CCDC141 GMNC FECH ALDH1A1 CCDC80 TAX1BP1 PICALM WLS EPHA7 TUBG1 APPBP2 NTAQ1 FOXD4 ROR1 MICAL1 STK39 MAP7 HIPK2 RAVER2 SIPA1L2 DNAL1 SLC2A3 CAMKK2 LRP11 MYLK SEPTIN9 KLF5 ST6GALNAC1 GDF15 NEURL1 KCTD21 LRRC8A LRCH1 NAT1 IGFBP3 HERC3 MBOAT2 GOLPH3 VEGFA ARHGAP28 SLC26A2 TBC1D1 SLC16A10 MYOF PHF8 CSRNP1 KLF4 CROT SQOR PRKAB2 ELL2 CNOT12 WWC1 GREB1 TMEFF2 DPYSL5 PIK3R3 STARD4 ATG13 TMOD2 LACTB2 SLC15A2 CNKSR2 VOPP1 SPOCK1 TM4SF18 ACOT9 ABTB2 FAM234B PLPP5 PPP2R2A NT5DC3 SLC38A4 TNFAIP2 TMPRSS2 ZBTB1 MON1B AGR2 CBLL1 ACOX3 ZBTB10 CDCA7 OGFRL1 VSIG10 EPHX1 FADS1 ASRGL1 PSMD8 GOLGA2 SSR1 KLF6 PPFIA2 TIMM23B VPS26B ANXA2 CDCA7L GRAMD2A GOLIM4 TSPAN3 MAP1B FBXO31 FAM111A MAP2K6 VTA1 ZC3H14 DNAJB9 RAB4A DGAT2 CDH26 ADORA1 FRY B4GALT1 SLC10A7 CRAT HSD17B4 CADM1 ARFGAP3 NAMPT PTPN21 SPCS3 MGAT4A SLC7A2 ITPR1 DNAJC17 PIAS1 RHOU EXPH5 WIPI1 ACAD8 CEMIP2 ACAA1 MEAF6 USP18 SYTL2 GRHL1 GRHL2 PPM1K IGF1R DHCR24 CDC42EP3 OSR2 LRRN1 SLC30A7 MTOR ST3GAL4 SGMS1 MAF SAT1 P4HA2 MACIR CD83 GRB10 GOT1 SGK1 ATP2B1 TNFRSF10B TMEM184A G3BP2 SPRY2 ELMO2 TMTC2 PRKD1 BRD2 SASH1 HMGCR STEAP1 STXBP5L KBTBD11 RASL11B NSDHL POLR2M ESRP2 AHNAK LONRF1 SELENOS GLYATL3 CDYL2 CREB3L4 TSPYL2 PNPLA8 PAG1 YOD1 BHLHE41 UGT2B28 ASIC1 FAM177A1 RETREG1 ARAP2 SPATA13 NDRG1 RIN2 ABCC5 ENTPD7 FAM110B NFKBIA CAPZB PHLDB2 SOCS2 SEPTIN11 SERP1 COL2A1 ZNF764 CDK2AP2 THRAP3 SELENOP CRY1 TRPM2 PTPRM BICD2 FNBP1L FHIP2A ASAP2 CDC42EP2 DNAJC12 CERS4 CTTN TNFAIP3 MTMR9 VCL FBXW2 DCAF6 L3MBTL3 ACACA ZNF18 AKAP1 FNDC3B PURA SHROOM3 THRB TMEM65 EML1 HID1 STYK1 PPP1CB B3GNT2 IRX2 NNT TACC2 ABHD2 RHOBTB3 BCAP29 AFF3 CYP2J2 NUAK2 GRIP1 PKIB TNFAIP8 UGT2B11 SNAPC1 BAMBI CCNG2 RPN1 PYROXD2 SOWAHB NEDD9 FRYL BCHE ZBTB7C DENND2B FAM81A SCYL1 TEX2 TMEM79 C1orf21 ITGAV TP53INP1 PACS1 SNX25 GASK1B TMEM117 TLE3 RREB1 SLC38A2 GCLC PIK3AP1 HEXIM1 NUDT9 BMPR1B RASSF8 TSPAN8 ADAM7 SUSD4 EPS15 ADCY1 BCL2L14 SYNJ1 BMP6 TULP4 ARHGAP26 MALT1 EDEM1 PRAG1 TNFSF15 DNAJC1 KLHL29 FRMPD2 SUCO MXI1 PLCH1 FOXD4L1 ARHGEF26 DBI GNMT TRPM8 ACSL3 SLC38A1 TRERF1 BARD1 RTN4RL1 HMGCS1 PAK1IP1 SC5D ERN1 RDH16 TUBA3E SPTLC3 CNDP2 TMEM164 SYT17 CDON FLNB BTG2 PGM5 IL6R SLAIN2 KCTD3 DYNC1LI1 TUT7 AASS DEPTOR RASL11A APLN FOSL2 FSBP MPC2 FAXC IGSF3 ADD3 PSMD11 FOXO3 SPRYD7 MARCHF5 GOLGA3 NBPF14 ATP10A MERTK CORO2A PKNOX2 UAP1 CMPK2 MRPS18A MAP9 ZBTB16 MPZL1 ACKR3 CCDC83 ELK4 C2orf76 ANTXR1 CITED2 ERGIC2 INPP4B PCBD2 SLITRK6 CARTPT KCNS3 CA8 PLPPR1 KRT8 KCTD1 EDN2 PFKFB2 DIPK2A NOVA1 GC ABHD3 VGLL4 TRAM1 TMEM62 WNT5A GLUL MEAK7 ORC5 MYZAP GTF2E2 BCL2L1 ZNF703 KIF13B CCDC149 VLDLR AK4 PMEPA1 PICK1 IDH1 SLC25A33 ISG20 CDK14 CD24 EDEM3 ATP8B2 REEP1 BEND4 B3GAT1 HEBP2 HOMER2 MAMLD1 CMC2 ERRFI1 COLEC12 NCAM2 PRDX6 RNF4 FKBP5 TBC1D8 PSME4 FKBP14 CPEB3 LRIG1 MAP2K4 NIPA2 RNF144B ALDH1A3 NKX3-1 CNKSR3 LARP1B F2RL1 STX1A KLF15 ZMYND15 GALNT3 EIF2AK3 OTUD7B ATP1B1 CDK6 NRP1 GSPT1 TMCC3 PRKCH PTPRU ID2 MFSD2A S100P MAOA FIGNL1 SLC35F3 FGD4 TMEM87B NR4A1 CHKA GALNT7 PLEKHB2 PTK7 SSBP3 C9orf152 CAP2 CANT1 NCAPD3 SUN2 HSD3B1 FYRD1 ASAH1 PCDH1 GORASP2 ADH1C CCDC69 TOX3 ELOVL7 ERP44 LGALSL EAF2 SFXN5 LIMCH1 RGS10 PIK3R1 AR MYC PLPP1 RUNX1 MAPK6 LRRC20 SNAI2 HMGXB3 MAN1C1 CTSH ACVR2A PPM1D SSR3 TCIM ATG101 PTPN1 MMP16 UGDH FUT8 MICOS10 SMOX FAM174B CFAP69 USP10 GPCPD1 SEMA6D HOXC9 SEC61A1 SPRY1 PBX1 ATP1A1 PASK TPM1 PPP2CB B2M UBE2N GXYLT2 FDFT1 CYTH1 BMF TOM1L2 KDM7A PTPRN2 EXOC8 MANBA SEC24D HMGCS2 ENPP5 SLC2A1 POP1 RASSF3 HK1 EYA2 PPFIBP2 TES TUBA3D NDFIP2 FADS2 ZHX1 LRRFIP2 CXXC5 OTULINL TMEM181 RAB3B LIN7B IMPDH1 H4C8 ATOSA ALB SMS SLC9A7 ADAM9 ANGPT2 PPP1R14C FOLH1 TM4SF1 CDK18 STK3 EEF2K SMAD3 IRS2 DNAJC10 SRPX ATP8A1 ELAPOR2 ABCC1 COG3 ACTA2 PMP22 TPD52 CPEB4 PDIA5 ENTREP1 TM7SF3 LPAR3 SLC35F2 GLRX TSHZ3 SEC24B MAK GPC3 OTULIN BMX HS3ST4 GFM1 ZFAND3
